Paper: PMC9453165
Source: Rummagene, which extracts columns of genes from supplementary tables. Genes are given as human symbols even where the study used another organism, and not in the table's order.

Column: fvets-09-959952.nxml--Unnamed_2
Caption: were less than 2,000 bp in length and consisted of one or more exons (**Table 1**)  Information on circRNA related to secondary hair follicle developmentAKT3PALLDPREX2TRPS1PIK3CAITCHRAP1BLRIG1RASA1PLXNC1LTBP1ACVR2AZFYVE16ATE1PARP8PCNX1ZNF638102172906102183487DCUN1D4
Genes (18): ACVR2A AKT3 ATE1 DCUN1D4 ITCH LRIG1 LTBP1 PALLD PARP8 PCNX1 PIK3CA PLXNC1 PREX2 RAP1B RASA1 TRPS1 ZFYVE16 ZNF638
